Paper: PMC7705853
Gene lists read by software from the paper's tables and supplementary files (Rummagene). Names were converted to human gene symbols, whatever the organism studied; row order is not kept.

Column: 12992_2020_Article_632.nxml--C
Caption: of this study are to compile all the available AAR and SimEx conducted from 20**1**  Core capacities as outlined in the International Health Regulations (2005)C1C2C3C4C5C6C7C8C9C10C11C12C13
Genes (9): C12orf57 C2 C3 C4A C5 C6 C7 C9 SUPT20H
